Source: Rummagene, which extracts columns of genes from supplementary tables. Genes are given as human symbols even where the study used another organism, and not in the table's order.

Genes (22): B3GNT2 TYK2 UBE2L3 TAGAP KLF4 ELMO1 RNF114 TNFAIP3 ZMIZ1 TRAF3IP2 RIGI TNIP1 RUNX3 IL12B NFKBIA ZC3H12C ERAP1 ETS1 NOS2 CARD14 IFNLR1 IL23R
Column: nihms416128.nxml--Notable_genes
Caption: identified loci (Table 1 and Supplementary Table 6). We found 10 potentially causal SNPs (**Table 2**)  SNPs that are missense mutations from the 1000 Genome Project and that are in LD (r2>=0.9) with primary signals from the known and newly identified loci that achieve genomewide significance in the meta-analysis, or with secondary signals from the conditional analysis (“Index SNP”). The “Index SNP” columns show the information of SNPs with the most significant P-value in our analysis, and the “Potential causal SNP” columns show the information for the SNPs that have high LD with our strongest signal. The “Combined p-value” column shows the meta-analysis P-value for the index SNP, potential causal SNP, and the P-values for the index SNPs while conditioning on the potential causal SNPs, respectively. Note the potential causal SNP rs7199949 is not present in our meta-analysis study therefore its P-value is not shownGene with variantIL23RERAP1IL13TRAF3IP2STAT2PRSS53CARD14TYK2YDJC

Genes (9): CARD14 TYK2 PRSS53 ERAP1 YDJC IL23R TRAF3IP2 STAT2 IL13
Column: nihms416128.nxml--Unnamed_5

Paper: PMC3510312
